Paper: PMC11432379
Source: Rummagene, which extracts columns of genes from supplementary tables. Genes are given as human symbols even where the study used another organism, and not in the table's order.

Column: ijms-25-10056.nxml-Table_2-Gene
Genes (5): ANGPT4, APBB1, DAPK2, SMPD1, SYNJ2BP
